Source: Rummagene, which extracts columns of genes from supplementary tables. Genes are given as human symbols even where the study used another organism, and not in the table's order.

Genes (13): GTPBP10, MTR, FUT1, CBS, MTHFR, DPEP1, CPS1, NOX4, MMUT, PRDX1, CUBN, TRDMT1, SLC17A3
Column: Table_1.xls-Supplementary_Table_3-Unnamed_10

Paper: PMC12661569
